Paper: PMC6935225
Source: Rummagene, which extracts columns of genes from supplementary tables. Genes are given as human symbols even where the study used another organism, and not in the table's order.

Column: 12014_2019_Article_9264.nxml--Gene
Caption: cycle and apoptosis regulator protein 1, nuclear autoantigenic sperm protein, acidic leucine-rich nuclear phosphoprotein **3**  (a) Functionally significant proteins increased in all stages of disease or in cancer stages (III, UII) (b) Functionally significant proteins decreased in all stages of disease or in both cancer stages (DDD, UDD). Significantly changed expression (± 1SD) in italic cellsCDC5LCCAR1NASPANP32AANP32BHMGB1HMGB2HMGB3HMGA1SMARCE1HTRA3LCN2PRTN3LTFMMP9ADAMTS4ELANESYNE1FSCN1ARPC5AIF1S100A8S100A9LCP1CAPGPPP1R9BCNN2TWF1BAIAP2PAK2FGAFGBFGGDEFA1DEFA4COL21A1COL4A1COL18A1COL4A2COL1A2COL1A1COL14A1COL4A6COL6A3COL6A2COL6A1COL5A1LAMA4LAMA5LAMB2PRG2CSPG4PRG3DCNBGNNID1NID2BSGITGA5ITGB1ITGB5ITGA6ANXA13ANXA7ANXA6CEACAM1CEACAM7CD48CD59CD63CD81CD9GPA33CD74CD38GNA12GNG12GNB1GNB2GNA11GNA13GNB4UGT2B17SLC26A32A34CACNA2D1SLC26A2CLPTM1LABCC3ARL6IP1CASKATP2B1UGT2B7RRASMCUCES3CES1SULT1A1SULT1A4EPHX1HSD17B2HSD17B8HSD11B2
Genes (102): ABCC3, ADAMTS4, AIF1, ANP32A, ANP32B, ANXA13, ANXA6, ANXA7, ARL6IP1, ARPC5, ATP2B1, BAIAP2, BGN, BSG, CACNA2D1, CAPG, CASK, CCAR1, CD38, CD48, CD59, CD63, CD74, CD81, CD9, CDC5L, CEACAM1, CEACAM7, CES1, CES3, CLPTM1L, CNN2, COL14A1, COL18A1, COL1A1, COL1A2, COL21A1, COL4A1, COL4A2, COL4A6, COL5A1, COL6A1, COL6A2, COL6A3, CSPG4, DCN, DEFA1, DEFA4, ELANE, EPHX1, FGA, FGB, FGG, FSCN1, GNA11, GNA12, GNA13, GNB1, GNB2, GNB4, GNG12, GPA33, HMGA1, HMGB1, HMGB2, HMGB3, HSD11B2, HSD17B2, HSD17B8, HTRA3, ITGA5, ITGA6, ITGB1, ITGB5, LAMA4, LAMA5, LAMB2, LCN2, LCP1, LTF, MCU, MMP9, NASP, NID1, NID2, PAK2, PPP1R9B, PRG2, PRG3, PRTN3, RRAS, S100A8, S100A9, SLC26A2, SLC26A3, SMARCE1, SULT1A1, SULT1A4, SYNE1, TWF1, UGT2B17, UGT2B7
